Source: Rummagene, which extracts columns of genes from supplementary tables. Genes are given as human symbols even where the study used another organism, and not in the table's order.

Genes (82): CXCL10, KIR3DL1, PTN, CXCL9, CCL7, CSF1, CXCL5, IL12RB1, IL4, CXCL11, EGF, CXCL13, ANGPT1, IL10, HMOX1, ANGPT2, TNFSF12, CCL4, CCL20, DCN, ICOSLG, TNF, MMP12, TNFSF14, CD274, CD27, CCL17, LAG3, GZMA, MMP7, CD5, TNFRSF9, CD28, VEGFA, FASLG, IL7, CD8A, CD40LG, CXCL12, PGF, TNFRSF21, LAMP3, TEK, IFNG, TNFRSF4, ARG1, NOS3, CX3CL1, CXCL8, ADGRG1, IL5, CCL2, IL15, CXCL1, CD244, PDCD1LG2, CD40, CD70, TNFSF10, FGF2, CCL19, TNFRSF12A, NCR1, IL2, CD83, IL6, CRTAM, HGF, KLRD1, GZMB, IL13, CCL8, ADA, IL33, CA9, CD4, CCL13, IL18, CCL23, CCL3, GZMH, PDCD1
Column: 41392_2025_2337_MOESM1_ESM.docx-0-Abbreviation

Paper: PMC12279984
